Gene lists read by software from the paper's tables and supplementary files (Rummagene). Names were converted to human gene symbols, whatever the organism studied; row order is not kept.

Genes (998): SELE, OR4D6, CYP3A5, ENOSF1, ADH1C, TKT, FMO2, UGT1A4, HCN4, TANC1, AKR1C3, MAD1L1, CARTPT, IGFBP3, FLCN, AOX1, PDPK1, HDAC1, FLT4, PTGS2, GEMIN4, ACP3, SND1, AZU1, NT5C2, HGF, FGF3, SMO, UGT1A1, SULT1E1, GSS, HERPUD1, CSF2RB, ZSCAN30, CLTC, FGFR3, CARS1, HLA-A, ADD1, VCL, PHKG2, OPRM1, ANXA11, ACYP2, SPIDR, SELL, HSCB, SQSTM1, ARID5B, CD180, FCGR3A, CSDE1, SPARC, RHOQ, SOD3, MTAP, ARID1A, DCK, CD14, UMPS, BCL2L1, MTRR, REV1, DRD2, HLA-DQB1, BMP7, PCM1, IL17F, SRGAP3, HMGCR, APOE, BRAF, TRIM27, PTGES, EXO1, LIN7A, UGT1A7, MMAB, FCHSD1, EPHA3, RIPK2, XRCC5, KYAT1, NAGA, METAP1, ABCC11, RGS5, NT5C3A, PMM2, RNF128, CYP2R1, MSH3, IFNL3, MLLT3, SLC19A1, PTPN1, HNF4A, PPARD, PRKAA2, LRTM1, ARHGEF10, EPHA6, CYP2E1, NR3C1, ABCC6, SPON1, PIGF, SOD2, TUBB1, SLC22A4, MYD88, CAMK2A, APOH, IGF1, ABCA1, PDGFB, ULK3, EIF3A, FECH, THRB, SMARCA4, ARHGEF4, TPP1, DPEP1, ZBTB17, NCAM2, XRCC4, ABCG1, UGT1A3, DLG4, RNASE2, IL6R, NAT2, CYP1A1, HLA-G, RET, TPH2, SCARB1, MST1R, PUS1, ADRA2C, LANCL1, TSPAN31, GGCT, CDKN1A, ITGB5, GALNT14, EGF, LY96, FAT1, TENT4A, SPG7, STS, PRDX4, CPA1, GLRX, KIT, RARG, CYP1B1, TUBB2A, CYP4B1, VKORC1, SLCO1B3, HLA-DRB1, SDC4, TMPRSS2, VHL, ADH7, PLAU, SLC28A1, FGFR2, RAPGEF5, SYNE1, PBRM1, CDKN2B, CHAT, CACNA2D3, ERC1, SLC25A13, MYLIP, VEGFC, NTRK1, FLT1, CRP, PDGFRA, BAZ2B, PRKAR1A, ADGRB3, ACO1, BTN3A1, PC, AGT, PTGR3, ABL1, IL7R, CALM3, OASL, SLC7A5, CCNY, ITGA5, APEX1, HASPIN, CD55, ABCA3, HSPA5, MDM2, ABCB6, LIG3, TPM3, CANT1, UGT1A10, PDE10A, ETV4, POLR2F, PRKCI, MVK, SCO2, COL4A1, SLC45A3, SLC28A3, RRM2, KMT5B, UPB1, HNRNPUL1, CTLA4, TF, TGFB1, MCL1, NOTCH1, TNFRSF11A, CMTR1, SRSF2, COMT, ERCC4, ABCG2, MAP2K1, RARS1, XDH, HADH, MAPK14, GALE, MUTYH, SHMT1, ATIC, MSN, EPHA5, LRP1B, GNAQ, CDK2, HIP1, ABCC4, CAMK4, IDH2, KSR2, ASH1L, ATXN2L, MITF, MDM4, NUDT15, NR1I3, COLEC10, PTCH1, F2, GNAI1, GSTT1, GSTO1, TDP1, SLCO1A2, WWOX, PGBD3, NRG1, VWF, FCGR2A, PNP, CES2, CPA4, CXXC4, IMPDH1, MECP2, RBFOX1, TOP2A, GPX5, GRIK1, CCND1, JAK1, PCK1, ABCC2, HLA-DOA, AKAP9, HLA-DPB1, BTK, FOXA1, TNNC1, SLC29A1, EGFR, HNMT, FGD4, SIRT2, PREP, RANBP2, LDHA, POLA2, NPAT, PACSIN2, AKT1, MITD1, F10, MAP3K1, CYP2C19, TRIM24, PLCG2, CCND2, FABP1, DDX53, CDK8, CFTR, NTHL1, ITGAX, LDHB, EML4, NPC1, GNAS, CDK7, FAP, RBP4, ABCB4, PIK3CB, SERPINE1, ACP5, NUDT2, RAC1, SFXN4, KEAP1, HTR3B, ASS1, CCNH, COL1A1, TNFSF14, PFKFB3, HYKK, INS-IGF2, KLC1, CBS, ETF1, MGAT4A, TOP2B, CYP3A4, CAPG, RALBP1, GLRB, PROM1, COL1A2, TIMM23B, RNF43, PDZRN3, IGF2, NSRP1, NQO1, DPYS, ESR2, AQP2, NPM1, FOLH1, GSTA5, NLGN1, MAP2K2, FLT3, CEP89, PTGR1, SLC31A1, KMT5A, CTSS, AREG, DHFR, PPARA, HFE, GLP1R, PTH, HSPA8, FNTA, GNL3, APOBEC2, STRADA, MFSD11, ABHD18, BCHE, CBR1, PARD3B, PLXNC1, HACL1, ARAF, BMX, ART3, FKBP4, HLA-DQA1, SMARCB1, GAPDH, LSM14A, RAD51C, ZNRF3, SUZ12, SLC22A1, BDNF, KLC3, NRAS, EZR, CSF1R, FCN2, CLK3, GP1BA, ZNF276, ACSM2A, IGF1R, ROS1, TLR9, ST14, CYP46A1, HSP90AA1, TOP1, SLC34A2, TNFSF11, ERCC5, EPHX1, CCL1, ERCC6, TSC1, KCNQ5, ERCC1, ACHE, IL1B, CYP2A6, DOT1L, LEP, BCR, AKR1C2, MICB, CPA2, IFNL4, PLG, CSF3R, MAPK11, MKRN1, GABBR1, GATM, APOB, DDR1, ACTB, SERPINA3, GATA4, BRCA2, CLIP1, NEU2, CYBA, IRS1, HTR2A, EPHA2, LOC102724594, TRMT61B, PRCP, CDKN1B, ADRB3, KRAS, CLCN6, AKNA, HLA-DOB, GSTP1, SYN1, HAT1, ALB, LDLR, SLC22A12, FARS2, TUT7, SEC16A, OGG1, REV3L, SULT1C4, HDAC2, HAS3, CYP4F2, DLG5, AXIN2, NCOA1, PDE4B, FGF4, PARPBP, VAC14, PHF8, LEPR, NTRK3, CTSA, DDX6, ACVR2B, PRB2, APC, LIPF, MVP, MTOR, ZNF397, AGO1, ULK4, UBE2I, PTPN23, MEP1B, BAP1, ANK1, LY86, MGAM, NR1I2, TRPV4, SLC37A1, UGT1A9, IL13, ATP7B, CRABP2, CXCL12, GNA11, ETV6, RARB, ABCC1, LPL, NFASC, SIRPA, ETV5, PDCD1, BCAT1, CXCL8, ETFRF1, TLR2, TLR7, SLC28A2, UGT1A6, PGAP3, CSNK2A1, APOA5, PPARG, PTEN, SHTN1, DNMT3A, ITGA4, DROSHA, PRKCH, ATR, MTR, SETD2, AURKA, SLC6A4, GOLGA5, FSTL5, CHRNA5, ZPR1, CYP2D6, ABCC3, TNFRSF11B, ULBP3, RAC2, FGFR1, FANCC, MMP8, IL6ST, SYK, NALCN, CA14, POLR1G, SLCO1B1, EFNB2, HLA-DRA, CASP9, SOCS1, PAH, MTHFR, GRK5, APOC3, CREBBP, GABBR2, GRIN2B, WDR7, TPMT, SNRNP200, GDNF, CCDC6, TAS2R16, RAVER2, CASP3, CDKN2C, ADRB1, KIF5B, CTSL, PDXK, ABCB11, U2AF1, HLA-DPA1, TSHR, MME, PTK2, ERG, MET, GGH, DAZL, HLA-C, NF2, SERPINA7, POFUT2, APOA1, PGR, AOC1, FDPS, PWWP2A, HEXB, SLC22A2, UTY, ADCY2, ADIPOQ, FGFR4, IL20RA, TFG, SNAPC5, GSTM3, SCN10A, PKD1, IGF2BP2, SETD6, NF1, BGLAP, UGT8, JAK2, TNRC6B, CARD16, TNFRSF10B, NMRAL1, PMF1-BGLAP, ABCC9, SSBP2, RB1, TRIM33, PAX5, AR, NLGN4X, PNMT, ERBB2, RFK, USP6, GNB3, SMS, HPGDS, CYP1A2, ADRB2, CA12, HOOK3, LRIG3, CAT, SMYD2, ALK, HOOK1, AGO2, NOS3, CRAT, UPP1, NQO2, CLIC1, JAK3, VCPKMT, CDK4, RUNDC3B, PON1, FIBCD1, DPYD, KARS1, XPA, IL23R, ESRP1, SERPINA6, PINLYP, RAB3D, APOA4, SLCO4C1, RAD52, NEDD4, PPIF, DCP1B, FBXW7, BRD2, SVIL, IFNG, RAD50, NUDC, AFMID, FAAH, PYGM, FKBP5, EPRS1, ACTA2, TTC6, ERAP2, FCN1, OPRD1, XRCC1, NOD2, AHR, TYMP, PPP1R13L, NR3C2, ADH1B, GOPC, TTR, DPP4, RRM1, BCL2L11, FRS2, RORC, CDA, MGMT, ESR1, CCDC159, FTO, CDK6, ERCC2, UGT1A8, MPL, MLH1, SEMA3C, BRD4, KDR, SCN1A, CRYZ, SLC22A7, DAPK1, PTH1R, KDM4D, EPAS1, GUSB, ACTG1, LTA4H, ITPA, HMGB1, GLRX2, GALNT18, POU3F2, THRA, DTYMK, NT5E, E2F7, HTR2C, UGT2B7, ATP7A, RBP2, PIK3R2, CA2, LIG4, PRKG1, PLA2G7, ERP44, WRAP53, CD40LG, SLC15A1, AZGP1, ITGB2, ERCC3, CCNE1, UBASH3B, NCOA4, FOLR2, POLE, CNR1, CD1D, INPP4B, RICTOR, RNF130, DCTD, VDR, AQP9, MMP13, AGTR1, SVOP, KLHL12, STAG2, POLK, STK11, TPBG, ADCY10, SERPING1, TAB1, STIM1, EGLN3, ADRA2B, ACTR8, TTK, PAGR1, FN1, ALDH1A1, ATM, ITGB1, SEC31A, TBC1D1, ITGAE, AKT2, XRCC3, AGXT, ACSS2, HLA-B, CMPK1, PDE5A, MISP, TLR4, SMARCAD1, OTOS, BRCA1, EIF4E2, BCL2, CBL, CBR3, ALDH5A1, SRC, CHST3, AGTRAP, GPC1, XPC, TNRC6A, EVI2A, CHRNA3, SH2B3, APCS, REN, SUV39H2, CA13, IL33R, CCND3, EZH2, GALNT10, RXRA, PYGL, ADH1A, PPIP5K2, LGALS3BP, SLC1A1, SRXN1, DERL3, ATG5, WAPL, PIK3R1, JMJD6, GCKR, CYP2B6, POR, CDH1, CYP24A1, DCTN1, GATA3, PTRH2, CASP1, FZD3, TENM1, LRRC4C, NUP210L, BRWD1, CDKN2A, DSCAM, CYP19A1, FMO3, ECT2L, EREG, PALB2, GSR, ERBB3, TNIP1, MIEN1, TCN1, PIM1, C2, LRP6, EPHA4, SIGLEC7, ADAM22, ARRDC3, KCNMB3, CD274, INKA2, ABCC5, TACC3, UBC, MAOB, MAP3K5, DLGAP1, CAMK1, DCBLD1, TPM4, ZNF423, ATP5MK, MYC, MAP3K7, TGM2, CHEK2, LRP2, UBE2D1, ABCB1, MTHFD1, CYP2C8, GAK, ERBB4, RAF1, PDGFRB, TXNRD2, NSD1, BCOR, SLC22A16, PTPRK, MALT1, TOMM40L, LMNA, STRN, GSTA1, ALDH3A1, LARP1B, HRAS, PTPRM, TEK, BLMH, CSPG4, LGR5, ETV1, TYW3, ANKK1, HIF1A, CLDN34, WARS1, GSTA3, SLC22A5, CPB2, CXCR2, UGT1A5, FAM131B, NAMPT, KCNQ1, RRAS2, DDR2, FANCA, CD47, B2M, SULT2B1, SETD3, PLCB1, ALOX12, SF3B1, TYMS, DGKI, SH2D5, IDH1, VEGFA, SULT1A1, SOX10, CDC20B, JAG1, CD74, SMARCA1, ACE, BAIAP2L1, CHURC1-FNTB, PSMA8, CTNNB1, SLC10A2, PLCB3, GIPR, SLC3A2, SDCBP, CA4, SMYD3, MRM2, TLR3, XPO5, DOCK4, PIK3CA, PDK3, LAMP3, TBC1D20, HDAC8, ITGA2B, MSH2, CD28, ARNT, LRP5, MYO5A, GSTA2, ITGAV, ANTXR2, KLLN, PPFIBP1, CASP7, GALNS, TP53, CNOT1, BIVM-ERCC5, TSC2, PTPRG, NFATC2, CSMD3, NOTCH2, FOLR3, PAK1
Column: 40880_2019_363_MOESM2_ESM.xlsx-gene-ABBREVIATION
Caption: The details of the patients are shown in Table 1. The study included **2**  Additional file 2: Table S1. List of 1084 detected genes in the initial panel (in alphabetical order)

Paper: PMC6472086
